Gene lists read by software from the paper's tables and supplementary files (Rummagene). Names were converted to human gene symbols, whatever the organism studied; row order is not kept.

Genes (22): PHEX, PHF6, PHF8, PHGDH, PHIP, PHKA1, PHKA2, PHKB, PHKG2, PHOX2A, PHOX2B, PHYH, PI4KA, PIBF1, PICALM, PIEZO1, PIEZO2, PIGA, PIGC, PIGG, PIGH, PIGL
Column: Supplementary_material-Suppl.2-s2.docx-115-PHC1

Genes (18): DNAAF6, PIGN, PIGO, PIGP, PIGT, PIGV, PIGW, PIGY, PIK3CA, PIK3CD, PIK3R1, PIK3R2, PIK3R5, PIKFYVE, PINK1, PIP5K1C, PITPNM3, PITX1
Column: Supplementary_material-Suppl.2-s2.docx-116-PIGM

Genes (22): PITX3, PKD1, PKD1L1, PKD2, PKHD1, PKLR, PKP1, PKP2, PLA2G4A, PLA2G6, PLA2G7, PLAA, PLAG1, PLAU, PLCB1, PLCB4, PLCD1, PLCE1, PLCG2, PLCZ1, PLD1, PLD3
Column: Supplementary_material-Suppl.2-s2.docx-117-PITX2

Genes (20): PLEKHG2, PLEKHG5, PLEKHM1, PLG, PLIN1, PLK4, PLN, PLOD1, PLOD2, PLOD3, PLP1, PLPBP, PLPP6, PLS3, PML, PMM2, PMP22, PMPCA, PMPCB, PMS2
Column: Supplementary_material-Suppl.2-s2.docx-118-PLEC

Genes (21): PMVK, PNKD, PNKP, PNLIP, PNP, PNPLA1, PNPLA2, PNPLA6, PNPLA8, PNPO, PNPT1, POC1A, POC1B, POF1B, POFUT1, POGLUT1, POGZ, POLA1, POLD1, POLE, POLG
Column: Supplementary_material-Suppl.2-s2.docx-119-Unnamed_0

Genes (17): POLH, POLR1A, POLR1C, POLR1D, POLR3A, POLR3B, POMC, POMGNT1, POMGNT2, POMK, POMP, POMT1, POMT2, POP1, POR, PORCN, POU1F1
Column: Supplementary_material-Suppl.2-s2.docx-120-POLG2

Genes (25): POU4F3, PPA2, PPARG, PPIB, PPM1D, PPM1K, PPOX, PPP1CB, PPP1R15B, PPP1R3A, PPP2R1A, PPP2R1B, PPP2R2B, PPP2R5D, PPP3CA, PPT1, PQBP1, PRCC, PRCD, PRDM12, PRDM16, PRDM5, PRDM6, PRDM8, PRDX1
Column: Supplementary_material-Suppl.2-s2.docx-121-POU3F4

Genes (20): PRF1, PRG4, PRICKLE1, PRIMPOL, PRKACA, PRKACG, PRKAG2, PRKAR1A, PRKCA, PRKCD, PRKCG, PRKCSH, PRKD1, PRKDC, PRKG1, PRKN, PRKRA, PRLR, PRMT7, PRNP
Column: Supplementary_material-Suppl.2-s2.docx-122-PREPL

Genes (15): PROC, PRODH, PROK2, PROKR2, PROM1, PROP1, PROS1, PRPF3, PRPF31, PRPF4, PRPF6, PRPF8, PRPH2, PRPS1, PRRT2
Column: Supplementary_material-Suppl.2-s2.docx-123-Unnamed_0

Genes (19): PRRX1, PRSS1, PRSS12, PRSS56, PRUNE1, PRX, PSAP, PSAT1, PSEN1, PSEN2, PSENEN, PSMB4, PSMB8, PSMB9, PSMC3IP, PSMD12, PSPH, PSTPIP1, PTCH1
Column: Supplementary_material-Suppl.2-s2.docx-124-Unnamed_0

Genes (14): PTCH2, PTDSS1, PTEN, PTF1A, PTGIS, PTH, PTH1R, PTHLH, PTPN11, PTPN12, PTPN14, PTPRC, PTPRF, PTPRJ
Column: Supplementary_material-Suppl.2-s2.docx-125-Unnamed_0

Genes (27): PTPRQ, PTRH2, PTS, PUF60, PUM1, PURA, PUS1, PUS3, PXDN, PYCR1, PYCR2, PYGL, PYGM, PYROXD1, QDPR, QRICH1, RAB11B, RAB18, RAB23, RAB27A, RAB28, RAB33B, RAB39B, RAB3GAP1, RAB3GAP2, RAB7A, RAC1
Column: Supplementary_material-Suppl.2-s2.docx-126-PTPRO

Genes (17): RAD21, RAD50, RAD51, RAD51C, RAD54B, RAD54L, RAF1, RAG1, RAG2, RAI1, RAP1GDS1, RAPGEF2, RAPSN, RARB, RARS1, RARS2, RASA1
Column: Supplementary_material-Suppl.2-s2.docx-127-RAC2

Genes (23): RASGRP2, RAX, RAX2, RB1, RB1CC1, RBBP8, RBCK1, RBM10, RBM20, RBM28, RBM8A, RBMX, RBP3, RBP4, RBPJ, RCBTB1, RD3, RDH11, RDH12, RDH5, RDX, RECQL4, REEP1
Column: Supplementary_material-Suppl.2-s2.docx-128-Unnamed_0

Genes (20): REEP2, REEP6, RELB, RELN, REN, REPS1, RERE, REST, RET, RETREG1, RFT1, RFWD3, RFX5, RFX6, RFXANK, RFXAP, RGR, RGS9, RGS9BP, RHAG
Column: Supplementary_material-Suppl.2-s2.docx-129-Unnamed_0

Genes (23): RHCE, RHO, RHOBTB2, RIMS1, RIN2, RIPK4, RIPOR2, RIPPLY2, RIT1, RLBP1, RLIM, RMND1, RNASEH1, RNASEH2A, RNASEH2B, RNASEH2C, RNASEL, RNASET2, RNF113A, RNF125, RNF135, RNF139, RNF168
Column: Supplementary_material-Suppl.2-s2.docx-130-RHBDF2

Genes (22): RNF212, RNF216, RNF43, RNF6, ROBO2, ROBO3, ROGDI, ROM1, ROR1, ROR2, RORA, RORC, RP1, RP1L1, RP2, RP9, RPE65, RPGR, RPGRIP1, RPGRIP1L, RPIA, RPL10
Column: Supplementary_material-Suppl.2-s2.docx-131-RNF170

Genes (27): RPL15, RPL21, RPL26, RPL27, RPL35A, RPL5, RPS10, RPS14, RPS17, RPS19, RPS23, RPS24, RPS26, RPS27, RPS28, RPS29, RPS6KA3, RPS7, RPSA, RRAS2, RRM2B, RS1, RSPH1, RSPH3, RSPH4A, RSPH9, RSPO1
Column: Supplementary_material-Suppl.2-s2.docx-132-RPL11

Genes (18): RSPO4, RSPRY1, RTEL1, RTN2, RTN4IP1, RTTN, RUBCN, RUNX1, RUNX2, RUSC2, RYR1, RYR2, S1PR2, SACS, SAG, SALL1, SALL2, SALL4
Column: Supplementary_material-Suppl.2-s2.docx-133-RSPO2

Genes (20): SAMD9, SAMD9L, SAMHD1, SAR1B, SARS2, SASS6, SATB2, SBDS, SBF1, SBF2, SC5D, SCARB2, SCARF2, SCN10A, SCN11A, SCN1A, SCN1B, SCN2A, SCN2B, SCN3A
Column: Supplementary_material-Suppl.2-s2.docx-134-SAMD12

Genes (8): SCN3B, SCN4A, SCN4B, SCN5A, SCN8A, SCN9A, SCNN1A, SCNN1B
Column: Supplementary_material-Suppl.2-s2.docx-135-Unnamed_0

Genes (17): SCO1, SCO2, SCP2, SCYL1, SDCCAG8, SDHA, SDHAF1, SDHAF2, SDHB, SDHC, SDHD, SDR9C7, SEC23A, SEC23B, SEC24D, SEC61A1, SEC63
Column: Supplementary_material-Suppl.2-s2.docx-136-SCNN1G

Genes (22): SELENON, SEMA3E, SEMA4A, SEPSECS, SEPTIN12, SEPTIN9, SERAC1, SERPINA1, SERPINA3, SERPINA6, SERPINB6, SERPINB7, SERPINB8, SERPINC1, SERPIND1, SERPINE1, SERPINF1, SERPINF2, SERPING1, SERPINH1, SERPINI1, SETBP1
Column: Supplementary_material-Suppl.2-s2.docx-137-SECISBP2

Genes (25): SETD2, SETD5, SETX, SF3B1, SF3B4, SFRP4, SFTPA2, SFTPB, SFTPC, SFXN4, SGCA, SGCB, SGCD, SGCE, SGCG, SGO1, SGPL1, SGSH, SH2B3, SH2D1A, SH3BP2, SH3PXD2B, SH3TC2, SHANK3, SHH
Column: Supplementary_material-Suppl.2-s2.docx-138-Unnamed_0

Genes (25): SHOC2, SHOX, SHROOM4, SI, SIGMAR1, SIK1, SIL1, SIM1, SIN3A, SIPA1L3, SIX1, SIX3, SIX5, SIX6, SKI, SKIC2, SLC10A2, SLC11A2, SLC12A1, SLC12A3, SLC12A5, SLC12A6, SLC13A5, SLC16A1, SLC16A12
Column: Supplementary_material-Suppl.2-s2.docx-139-Unnamed_0

Genes (23): SLC17A5, SLC17A8, SLC17A9, SLC18A2, SLC18A3, SLC19A2, SLC19A3, SLC1A1, SLC1A2, SLC1A3, SLC1A4, SLC20A2, SLC22A12, SLC22A5, SLC24A1, SLC24A4, SLC24A5, SLC25A1, SLC25A12, SLC25A13, SLC25A15, SLC25A19, SLC67A1
Column: Supplementary_material-Suppl.2-s2.docx-140-SLC16A2

Genes (19): SLC25A22, SLC25A24, SLC25A26, SLC25A3, SLC25A32, SLC25A38, SLC25A4, SLC25A46, SLC26A1, SLC26A2, SLC26A3, SLC26A4, SLC26A5, SLC26A8, SLC27A4, SLC29A3, SLC2A1, SLC2A10, SLC2A2
Column: Supplementary_material-Suppl.2-s2.docx-141-SLC25A20

Genes (25): SLC30A10, SLC30A2, SLC30A9, SLC33A1, SLC34A1, SLC34A2, SLC34A3, SLC35A1, SLC35A2, SLC35A3, SLC35C1, SLC35D1, SLC36A2, SLC37A4, SLC38A8, SLC39A13, SLC39A14, SLC39A4, SLC39A5, SLC39A8, SLC3A1, SLC40A1, SLC44A4, SLC45A1, SLC45A2
Column: Supplementary_material-Suppl.2-s2.docx-142-SLC2A9

Genes (15): SLC46A1, SLC4A1, SLC4A11, SLC4A4, SLC52A1, SLC52A2, SLC52A3, SLC5A1, SLC5A2, SLC5A5, SLC5A7, SLC6A1, SLC6A17, SLC6A19, SLC6A2
Column: Supplementary_material-Suppl.2-s2.docx-143-Unnamed_0

Genes (25): NHERF1, SLC6A3, SLC6A5, SLC6A8, SLC6A9, SLC7A14, SLC7A7, SLC7A9, SLC9A1, SLC9A3, SLC9A6, SLCO1B1, SLCO1B3, SLCO2A1, SLFN14, SLITRK1, SLITRK6, SLURP1, SLX4, SMAD3, SMAD4, SMAD6, SMAD9, SMARCA2, SMARCA4
Column: Supplementary_material-Suppl.2-s2.docx-144-SLC6A20

Genes (19): SMARCAL1, SMARCB1, SMARCD2, SMARCE1, SMC1A, SMC3, SMCHD1, SMG9, SMN1, SMO, SMOC1, SMOC2, SMPD1, SMPX, SMS, SNAI2, SNAP25, SNAP29, SNCA
Column: Supplementary_material-Suppl.2-s2.docx-145-SMARCAD1

Genes (23): SNIP1, SNRNP200, SNRPB, SNRPE, SNRPN, SNTA1, SNX10, SNX14, SOBP, SOD1, SOHLH1, SON, SOS1, SOS2, SOST, SOX10, SOX11, SOX17, SOX18, SOX2, SOX3, SOX5, SOX9
Column: Supplementary_material-Suppl.2-s2.docx-146-SNCB

Genes (24): AFG2A, SP110, SP7, SPAG1, SPARC, SPART, SPAST, SPATA16, SPATA7, SPECC1L, SPEG, SPG11, SPG21, SPG7, SPINK1, SPINK5, SPINT2, SPR, SPRED1, SPRTN, SPRY4, SPTA1, SPTAN1, SPTB
Column: Supplementary_material-Suppl.2-s2.docx-147-Unnamed_0

Genes (24): SPTBN2, SPTBN4, SPTLC1, SPTLC2, SPZ1, SQSTM1, SRC, SRCAP, SRD5A2, SRD5A3, SRP72, SRPX2, SRY, SSR4, SSTR5, SSX1, SSX2, ST14, ST3GAL3, ST3GAL5, STAC3, STAG1, STAG3, STAMBP
Column: Supplementary_material-Suppl.2-s2.docx-148-Unnamed_0

Genes (23): STAT1, STAT2, STAT3, STAT5B, STEAP3, STIL, STIM1, STK11, STK4, STN1, STOX1, STRA6, STRADA, STRC, STS, STT3A, STT3B, STUB1, STX11, STX16, STX1B, STXBP1, STXBP2
Column: Supplementary_material-Suppl.2-s2.docx-149-STAR

Genes (22): SUCLG1, SUFU, SUGCT, SULT2B1, SUMF1, SUMO1, SUN5, SUOX, SURF1, SYCE1, SYCP3, SYN1, SYNE1, SYNE2, SYNE4, SYNGAP1, SYNJ1, SYP, SYT14, SYT2, SZT2, TBXT
Column: Supplementary_material-Suppl.2-s2.docx-150-SUCLA2

Genes (24): TAC3, TACO1, TACR3, TACSTD2, TAF1, TAF13, TAF2, TAF4B, TAF6, TAL1, TAL2, TALDO1, TANGO2, TAP1, TAP2, TAPBP, TAPT1, TARDBP, TARS2, TAT, TBC1D20, TBC1D23, TBC1D24, TBC1D7
Column: Supplementary_material-Suppl.2-s2.docx-151-TAB2

Genes (21): TBCE, TBCK, TBK1, TBL1XR1, TBP, TBX1, TBX15, TBX18, TBX19, TBX20, TBX21, TBX22, TBX3, TBX4, TBX5, TBX6, TBXAS1, TCAP, TCF12, TCF3, TCF4
Column: Supplementary_material-Suppl.2-s2.docx-152-TBCD

Genes (26): CRIPTO, DYNLT2B, TCHH, TCIRG1, TCN2, TCOF1, TCTN1, TCTN2, TCTN3, TDP1, TDP2, TDRD7, TEAD1, TECPR2, TECR, TECRL, TECTA, TEK, TELO2, TENM3, TENM4, TET2, TEX11, TEX14, TEX15, TF
Column: Supplementary_material-Suppl.2-s2.docx-153-Unnamed_0

Genes (19): TFAP2A, TFAP2B, TFE3, TFG, TFR2, TFRC, TG, TGDS, TGFB1, TGFB2, TGFB3, TGFBI, TGFBR1, TGFBR2, TGIF1, TGM1, TGM3, TGM5, TGM6
Column: Supplementary_material-Suppl.2-s2.docx-154-TFAM

Genes (25): THAP1, THBD, THOC2, THOC6, THPO, THRA, THRB, TIA1, TIMM50, TIMM8A, TIMMDC1, TIMP3, TINF2, TJP2, TK2, TKT, TLE6, TLK2, TLL1, TMC1, TMC6, TMC8, TMCO1, TMEM106B, TMEM107
Column: Supplementary_material-Suppl.2-s2.docx-155-TH

Genes (24): RXYLT1, STING1, TMEM126A, TMEM126B, TMEM138, TMEM165, TMEM216, TMEM231, TMEM237, TMEM240, TMEM260, TMEM38B, TMEM43, TMEM67, TMEM70, TMEM98, TMIE, TMPRSS15, TMPRSS3, TMPRSS6, TMTC3, TNC, TNFAIP3, VMA12
Column: Supplementary_material-Suppl.2-s2.docx-156-Unnamed_0

Genes (21): TNFRSF11A, TNFRSF11B, TNFRSF13B, TNFRSF13C, TNFRSF1A, TNFRSF4, TNFSF11, TNIK, TNNC1, TNNI2, TNNI3, TNNI3K, TNNT1, TNNT2, TNNT3, TNPO3, TNRC6A, TNXB, TOE1, TOP1, TOP2A
Column: Supplementary_material-Suppl.2-s2.docx-157-TNFRSF10B

Genes (10): TOR1A, TOR1AIP1, TP53, TP53RK, TP63, TPI1, TPK1, TPM1, TPM2, TPM3
Column: Supplementary_material-Suppl.2-s2.docx-158-TOPORS

Genes (27): IFT54, NCOR2, TPP1, TPRKB, TPRN, TRAF3IP2, TRAIP, TRAPPC11, TRAPPC12, TRAPPC2, TRAPPC6B, TRAPPC9, TRDN, TREH, TREM2, TREX1, TRHR, TRIM2, TRIM32, TRIM36, TRIM37, TRIM44, TRIO, TRIOBP, TRIP11, TRIP12, TRIP13
Column: Supplementary_material-Suppl.2-s2.docx-159-TPO

Genes (16): TRIT1, TRMT10A, TRMT10C, TRMT5, TRMU, TRNT1, TRPA1, TRPC3, TRPC6, TRPM1, TRPM4, TRPM6, TRPS1, TRPV3, TRPV4, TSC1
Column: Supplementary_material-Suppl.2-s2.docx-160-TRIP4

Genes (23): ODAD4, SKIC3, TSEN15, TSEN2, TSEN34, TSEN54, TSFM, TSGA10, TSHB, TSHR, TSHZ1, TSPAN12, TSPAN7, TSPEAR, TSPYL1, TSR2, TTBK2, TTC19, TTC21B, TTC7A, TTC8, TTI2, TTLL5
Column: Supplementary_material-Suppl.2-s2.docx-161-TSC2

Genes (22): TTPA, TTR, TUB, TUBA1A, TUBA3D, TUBA4A, TUBA8, TUBB, TUBB1, TUBB2A, TUBB2B, TUBB3, TUBB4A, TUBB4B, TUBB6, TUBB8, TUBG1, TUBGCP4, TUBGCP6, TUFM, TULP1, TUSC3
Column: Supplementary_material-Suppl.2-s2.docx-162-TTN

Genes (18): TWIST2, TWNK, TXN2, TXNL4A, TXNRD2, TYK2, TYMP, TYR, TYROBP, TYRP1, UBA1, UBA5, UBE2A, UBE2T, UBE3A, UBE3B, UBIAD1, UBQLN2
Column: Supplementary_material-Suppl.2-s2.docx-163-TWIST1

Genes (23): UBTF, UCHL1, UFC1, UFM1, UFSP2, UGT1A1, UMOD, UMPS, UNC119, UNC13D, UNC45B, UNC80, UNG, UPB1, UPF3B, UQCC2, UQCC3, UQCRB, UQCRC2, UQCRQ, UROC1, UROD, UROS
Column: Supplementary_material-Suppl.2-s2.docx-164-UBR1

Genes (23): USH1C, USH1G, USH2A, USP18, USP27X, USP8, USP9X, USP9Y, UVSSA, VAC14, VAMP1, VANGL1, VANGL2, VAPB, VARS1, VARS2, VAX1, VCAN, VCL, VCP, VDR, VEGFC, VHL
Column: Supplementary_material-Suppl.2-s2.docx-165-USB1

Genes (23): VIM, VIPAS39, VKORC1, VLDLR, VMA21, VPS11, VPS13A, VPS13B, VPS13C, VPS33A, VPS33B, VPS37A, VPS45, VPS53, VRK1, VSX1, VSX2, VWA3B, VWF, WAC, WARS1, WARS2, WAS
Column: Supplementary_material-Suppl.2-s2.docx-166-Unnamed_0

Genes (21): DYNC2I1, DYNC2I2, WASHC4, WASHC5, WBP2, WDFY3, WDPCP, WDR11, WDR19, WDR26, WDR35, WDR36, WDR45, WDR45B, WDR62, WDR72, WDR73, WDR81, WEE2, WFS1, WHRN
Column: Supplementary_material-Suppl.2-s2.docx-167-Unnamed_0

Genes (17): CCN6, WIPF1, WNK1, WNK4, WNT1, WNT10A, WNT10B, WNT3, WNT4, WNT5A, WNT7A, WRAP53, WRN, WT1, WWOX, XDH, XIAP
Column: Supplementary_material-Suppl.2-s2.docx-168-Unnamed_0

Genes (27): XPA, XPC, XPNPEP3, XPR1, XRCC1, XRCC2, XRCC4, XYLT1, XYLT2, YAP1, YARS1, YARS2, YME1L1, YWHAG, YY1, YY1AP1, ZAP70, ZBTB16, ZBTB18, ZBTB20, ZBTB24, ZBTB42, ZC3H14, ZC4H2, ZDHHC15, ZDHHC9, ZEB1
Column: Supplementary_material-Suppl.2-s2.docx-169-XK

Genes (26): ZFHX2, ZFP57, ZFPM2, ZFYVE26, ZFYVE27, ZIC1, ZIC2, ZIC3, ZMPSTE24, ZMYND10, ZMYND11, ZMYND15, ZNF141, ZNF148, ZNF335, ZNF408, ZNF423, ZNF469, ZNF513, ZNF644, ZNF687, ZNF711, ZNF750, ZNHIT3, ZP1, ZP3
Column: Supplementary_material-Suppl.2-s2.docx-170-ZEB2

Genes (17): ADAMTSL4, ALX1, ALX3, ALX4, AMELX, ANKRD11, ARHGAP29, AXIN2, BCOR, BMP2, BMP4, CDC45, CDON, CDSN, CHD7, COL11A1, ODAPH
Column: Supplementary_material-Suppl.3-s3.docx-0-Gene

Genes (8): COL11A2, COL2A1, COL9A1, COL9A2, COL9A3, CTSK, DHODH, DISP1
Column: Supplementary_material-Suppl.3-s3.docx-1-Unnamed_0

Genes (16): DLX4, DSPP, EDA, EDAR, EDARADD, EDN1, EDNRA, EFNA4, EFNB1, EFTUD2, EIF4A3, ENAM, ERF, EYA1, EZH2, SACK1H
Column: Supplementary_material-Suppl.3-s3.docx-2-DLX3

Genes (6): FGF10, FGF3, FGF8, FGFR1, FGFR2, FGFR3
Column: Supplementary_material-Suppl.3-s3.docx-3-FGD1

Genes (8): FOXC1, FOXE1, GDF3, GDF6, GJA1, GJB6, GLI2, GLI3
Column: Supplementary_material-Suppl.3-s3.docx-4-Unnamed_0

Genes (15): GNAI3, GRHL3, GSC, HOXA2, HUWE1, HYAL2, IFT122, IFT43, IFT88, IKBKG, IL11RA, INTU, IRF6, KAT6B, KDM1A
Column: Supplementary_material-Suppl.3-s3.docx-5-Unnamed_0

Genes (18): KLK4, KMT2D, KREMEN1, LRP2, LRP6, LTBP3, MASP1, MED12, MEGF8, MEOX1, MID1, MITF, MMP20, MSX1, MSX2, NAA10, NECTIN1, NFKBIA
Column: Supplementary_material-Suppl.3-s3.docx-6-KDM6A

Genes (10): NOG, NSD1, OFD1, OTX2, PAX3, PAX6, PAX7, PAX9, PITX2, PLCB4
Column: Supplementary_material-Suppl.3-s3.docx-7-NIPBL

Genes (16): POLR1D, PORCN, PTCH1, PTH1R, RAB23, RAD21, RECQL4, RIPK4, RUNX2, SALL1, SALL4, SATB2, SEMA3E, SF3B4, SH3BP2, SHH
Column: Supplementary_material-Suppl.3-s3.docx-8-POLR1C

Genes (18): SIX3, SKI, SMAD6, SMC1A, SMC3, SMOC2, SNAI2, SOX10, SOX6, SPECC1L, SUMO1, TBX22, TCF12, TCOF1, TFAP2A, TGFBR1, TGFBR2, TGIF1
Column: Supplementary_material-Suppl.3-s3.docx-9-SIX1

Genes (12): TRAF6, TSHZ1, TWIST1, UBB, VAX1, WDR19, WDR35, WDR72, WNT10A, ZEB2, ZIC1, ZIC2
Column: Supplementary_material-Suppl.3-s3.docx-10-TP63

Genes (162): ACTB, ACTG1, ALX3, AMER1, ANKRD11, ARHGAP31, ASXL1, B3GALT6, B3GLCT, BCOR, BMP2, BPNT2, C2CD3, CC2D2A, CDH1, CDKN1C, CHD7, CHRNG, CHST14, CILK1, COL11A1, COL11A2, COL2A1, COL9A1, COLEC10, COLEC11, CPLANE1, CTCF, CTNND1, DDX3X, DDX59, DHCR7, DHODH, DLL4, DOCK6, DVL1, DVL3, DYNC2H1, DYNC2LI1, EBP, EDN1, EDNRA, EFNB1, EFTUD2, EIF2S3, EIF4A3, EOGT, EPG5, ESCO2, EYA1, FAM20C, FGD1, FGFR1, FGFR2, FLNA, FLNB, FOXC2, FRAS1, FTO, GDF6, GJA1, GLI2, GLI3, GNAI3, GPC3, GRHL3, HDAC8, HYLS1, IFT140, IFT172, IFT80, IRF6, KAT6A, KCNJ2, KDM6A, KIAA0586, KIF7, KIFBP, KMT2D, MAP3K7, MAPRE2, MASP1, MBTPS2, MED25, MEIS2, MID1, MKS1, MSX1, MYMK, NECTIN1, NEDD4L, NEK1, NIPBL, NOTCH1, OFD1, ORC1, PAX3, PGM1, PHF8, PHGDH, PIEZO2, PIGN, PIGV, PLCB4, POLR1A, POLR1C, POLR1D, PORCN, PTCH1, RBM10, ROR2, RPGRIP1L, RPL5, RPS26, SALL4, SATB2, SCARF2, SEC23A, SEPTIN9, SF3B4, SHH, SIX1, SIX3, SIX5, SKI, SLC26A2, SMAD3, SMAD4, SMC1A, SMC3, SMS, SNRPB, SON, SOX9, SPECC1L, STAMBP, TBX1, TBX15, TBX22, TCOF1, TCTN3, TELO2, TFAP2A, TGDS, TGFB3, TGFBR1, TGFBR2, TGIF1, TMCO1, TP63, TRAPPC9, TRIM37, TUBB, TXNL4A, USP9X, WDR35, WNT5A, XYLT1, ZEB2, ZIC2, ZIC3, ZSWIM6
Column: Supplementary_material-Suppl.4-s4.docx-0-Cleft_non_syndromal

Genes (155): ACTG1, ALX3, AMER1, ANKRD11, ARHGAP31, ASXL1, B3GALT6, B3GLCT, BCOR, BPNT2, C2CD3, CC2D2A, CDH1, CDKN1C, CHD7, CHRNG, CHST14, CILK1, COL11A1, COL11A2, COL2A1, COL9A1, COLEC10, COLEC11, CPLANE1, CTCF, CTNND1, DDX3X, DDX59, DHCR7, DHODH, DLL4, DOCK6, DVL1, DVL3, DYNC2H1, DYNC2LI1, EBP, EDNRA, EFNB1, EFTUD2, EIF2S3, EOGT, EPG5, ESCO2, EYA1, FAM20C, FGD1, FGFR1, FGFR2, FLNA, FLNB, FOXC2, FRAS1, FTO, GDF6, GJA1, GLI2, GLI3, GPC3, GRHL3, HDAC8, HYLS1, IFT140, IFT172, IFT80, IRF6, KAT6A, KCNJ2, KDM6A, KIAA0586, KIF7, KIFBP, KMT2D, MAP3K7, MAPRE2, MASP1, MBTPS2, MED25, MEIS2, MID1, MKS1, MSX1, MYMK, NECTIN1, NEDD4L, NEK1, NIPBL, NOTCH1, OFD1, ORC1, PAX3, PHF8, PHGDH, PIEZO2, PIGN, PIGV, PLCB4, POLR1C, POLR1D, PORCN, PTCH1, RBM10, ROR2, RPGRIP1L, RPL5, RPS26, SALL4, SATB2, SCARF2, SEC23A, SEPTIN9, SF3B4, SHH, SIX1, SIX3, SIX5, SKI, SLC26A2, SMAD3, SMAD4, SMC1A, SMC3, SMS, SNRPB, SON, SOX9, SPECC1L, STAMBP, TBX1, TBX15, TBX22, TCOF1, TCTN3, TELO2, TFAP2A, TGDS, TGFB3, TGFBR1, TGFBR2, TGIF1, TMCO1, TP63, TRAPPC9, TRIM37, TUBB, TXNL4A, USP9X, WDR35, WNT5A, XYLT1, ZEB2, ZIC2, ZIC3, ZSWIM6
Column: Supplementary_material-Suppl.4-s4.docx-0-Cleft_non_syndromal_1

Genes (190): ACTG1, ALX1, ALX3, AMER1, ANKRD11, ARHGAP31, ASXL1, ATR, B3GALT6, B3GAT3, B3GLCT, BCOR, BMP4, BMPER, BPNT2, BUB1B, C2CD3, CC2D2A, CDC6, CDH1, CDKN1C, CDON, CENPF, CEP120, CHD7, CHRNA1, CHRND, CHRNG, CHST14, CHSY1, COL11A1, COL11A2, COL2A1, COLEC11, CPLANE1, CTCF, DDX3X, DDX59, DHCR24, DHCR7, DHODH, DOK7, DYNC2H1, ECEL1, EDN1, EDNRA, EFNB1, EFTUD2, EIF4A3, EPG5, ERCC5, ESCO2, EVC, EVC2, EYA1, FAM20C, FANCL, FGD1, FGF17, FGF8, FGFR1, FGFR2, FLNA, FLNB, FLRT3, FOXC2, FOXE1, FRAS1, FREM2, FTO, GDF6, GJA1, GLI2, GLI3, GMPPB, GNAI3, GPC3, GRHL3, GRIP1, HDAC8, HOXA2, HYAL1, HYLS1, IFT172, IRF6, KANSL1, KCNJ2, KDM6A, KIF7, KMT2D, LMX1B, LRP6, MASP1, MBTPS2, MED12, MED25, MEGF10, MEIS2, MID1, MKS1, MSX1, MSX2, MUSK, MYH3, NECTIN1, NEK1, NIPBL, OFD1, ORC1, OTX2, PAX3, PEX2, PEX7, PGAP3, PGM1, PHF8, PHGDH, PIEZO2, PIGL, PIGV, PIK3R2, PLCB4, POLR1A, POLR1C, POLR1D, PORCN, PQBP1, PRRX1, PSAT1, PTCH1, PTCH2, PTPN11, RAD21, RAPSN, RBM10, RECQL4, RIPK4, RPGRIP1L, RPL5, RPS26, RUNX2, SATB2, SCARF2, SEC23A, SEMA3E, SEPTIN9, SF3B4, SHH, SIX3, SLC26A2, SLC35D1, SMAD3, SMAD4, SMOC1, SMS, SOX9, SPECC1L, STAC3, STAMBP, SUFU, SUMO1, TBX1, TBX15, TBX22, TBX4, TCOF1, TCTN2, TCTN3, TFAP2A, TGDS, TGFB3, TGFBR1, TGFBR2, TGIF1, TMCO1, TMEM216, TP63, TRAPPC9, TWIST1, TXNL4A, UBB, VAX1, WASHC5, WNT5A, XYLT1, YAP1, ZEB2, ZIC2, ZMPSTE24, ZSWIM6
Column: Supplementary_material-Suppl.4-s4.docx-0-Cleft_non_syndromal_2

Genes (247): ALPL, ALX1, ALX3, AMER1, ANOS1, ASXL1, ATRX, B3GALT6, B3GAT3, B3GLCT, BCOR, BMP2, BMP4, BPNT2, BUB1B, CASK, CC2D2A, CD96, CDC6, CDH1, CDKN1C, CDON, CFC1, CHD7, CHRNA1, CHRND, CHRNG, CHST14, CHSY1, COG1, COL11A1, COL11A2, COL2A1, COLEC11, CRLF1, CTCF, CYP26C1, DDX59, DHCR24, DHCR7, DHODH, DIS3L2, DNMT3B, DOK7, DUSP6, DYNC2H1, DYNC2I1, DYNC2I2, EARS2, EDN1, EFNB1, EFTUD2, EIF4A3, EMX2, EPG5, ERCC5, ESCO2, EVC, EVC2, EYA1, FAM111A, FAM20C, FGD1, FGF8, FGFR1, FGFR2, FGFR3, FLNA, FLNB, FLRT3, FLVCR2, FOXC2, FOXE1, FRAS1, FREM1, FREM2, FTO, G6PC3, GAD1, GATA3, GATA6, GDF1, GDF6, GJA1, GLI2, GLI3, GMPPB, GNAI3, GNRH1, GNRHR, GPC3, GRIP1, HDAC8, HESX1, HOXA2, HPGD, HRAS, HS6ST1, HYAL1, IFT140, IFT172, IFT80, IL17RD, IRF6, KANSL1, KAT6B, KCNJ2, KCNK9, KDM6A, KIF7, KIFBP, KISS1, KISS1R, KMT2D, L1CAM, LMX1B, LRP4, MASP1, MBTPS2, MED12, MEGF10, MEIS2, MEOX1, MID1, MITF, MKS1, MSX1, MSX2, MYH3, NECTIN1, NEK1, NIPBL, NKX2-5, NKX2-6, NSD1, NSMF, OFD1, OTX2, PAX3, PAX8, PEX7, PGAP2, PGAP3, PGM1, PHF8, PIEZO2, PIGA, PIGL, PIGV, PITX1, PLCB4, POLR1C, POLR1D, POMT1, POMT2, PORCN, PQBP1, PREPL, PROK2, PRRX1, PTCH1, PTDSS1, PTEN, RAD21, RAI1, RAPSN, RARB, RBM10, RBM8A, RECQL4, RIPK4, ROR2, RPGRIP1L, RPL11, RPL26, RPL5, RPS17, RPS26, RPS7, RUNX2, RXYLT1, SALL4, SATB2, SC5D, SCARF2, SEC23A, SEMA3A, SEMA3E, SF3B4, SHH, SIX3, SKI, SLC26A2, SLC3A1, SMAD3, SMAD4, SMC1A, SMOC1, SMS, SOX2, SOX9, SPECC1L, SPINT2, SPRY4, SRCAP, STAC3, STAMBP, STRA6, SUMO1, TAC3, TACR3, TBX1, TBX22, TCOF1, TCTN2, TCTN3, TFAP2A, TGFBR1, TGFBR2, TMCO1, TMEM216, TNNI2, TNNT3, TP63, TPM2, TRAPPC9, TRIM37, TTC21B, TWIST1, TXNL4A, UBB, UPF3B, VAX1, WASHC5, WDR11, WDR19, WDR35, WNT3, WNT5A, WNT7A, WT1, YAP1, ZBTB18, ZBTB24, ZEB2, ZIC2, ZIC3
Column: Supplementary_material-Suppl.4-s4.docx-0-Cleft_non_syndromal_3; Supplementary_material-Suppl.5-s5.docx-0-Gene

Genes (189): ACTG1, ALX1, ALX3, AMER1, ANKRD11, ANOS1, ASXL1, ATR, B3GALT6, B3GAT3, B3GLCT, BCOR, BMP4, BMPER, BPNT2, BUB1B, C2CD3, CC2D2A, CDC6, CDH1, CDKN1C, CDON, CENPF, CHD7, CHRNA1, CHRND, CHRNG, CHST14, CHSY1, COG1, COL11A1, COL11A2, COL2A1, COLEC11, CPLANE1, CTCF, DDX3X, DDX59, DHCR24, DHCR7, DHODH, DOK7, DYNC2H1, ECEL1, EDNRA, EFNB1, EFTUD2, EIF4A3, EPG5, ERCC5, ESCO2, EVC, EYA1, FAM20C, FANCL, FGD1, FGF17, FGF8, FGFR1, FGFR2, FLNA, FLNB, FLRT3, FOXC2, FOXE1, FRAS1, FREM2, FTO, GDF6, GJA1, GLI2, GLI3, GMPPB, GNAI3, GPC3, GRHL3, GRIP1, HDAC8, HOXA2, HYAL1, HYLS1, IFT172, IRF6, KANSL1, KCNJ2, KDM6A, KIF7, KMT2D, LMX1B, LRP6, MASP1, MBTPS2, MED12, MED25, MEGF10, MEIS2, MID1, MKS1, MSX1, MSX2, MUSK, MYH3, NECTIN1, NEK1, NIPBL, OFD1, ORC1, OTX2, PAX3, PEX2, PEX7, PGAP3, PGM1, PHF8, PHGDH, PIEZO2, PIGL, PIGV, PIK3R2, PLCB4, POLR1A, POLR1C, POLR1D, PORCN, PQBP1, PRRX1, PSAT1, PTCH1, PTCH2, PTEN, PTPN11, RAD21, RAPSN, RBM10, RECQL4, RIPK4, RPGRIP1L, RPL5, RPS26, RUNX2, SATB2, SCARF2, SEC23A, SEMA3E, SEPTIN9, SF3B4, SHH, SIX3, SLC26A2, SLC35D1, SMAD3, SMAD4, SMOC1, SMS, SOX2, SOX9, SPECC1L, STAC3, STAMBP, SUFU, SUMO1, TBX1, TBX15, TBX22, TBX4, TCOF1, TCTN2, TCTN3, TFAP2A, TGDS, TGFB3, TGFBR1, TGFBR2, TMCO1, TMEM216, TP63, TRAPPC9, TWIST1, TXNL4A, UBB, VAX1, WASHC5, WNT5A, XYLT1, YAP1, ZEB2, ZIC2, ZMPSTE24, ZSWIM6
Column: Supplementary_material-Suppl.6-s6.docx-0-Gene

Genes (153): ACTG1, ALX3, AMER1, ANKRD11, ASXL1, B3GALT6, B3GLCT, BCOR, BPNT2, C2CD3, CC2D2A, CDH1, CDKN1C, CHD7, CHRNG, CHST14, CILK1, COL11A1, COL11A2, COL2A1, COL9A1, COLEC11, CPLANE1, CTCF, CTNND1, DDX3X, DDX59, DHCR7, DHODH, DLL4, DOCK6, DVL1, DVL3, DYNC2H1, DYNC2LI1, EBP, ECEL1, EDNRA, EFNB1, EFTUD2, EIF2S3, EOGT, EPG5, ESCO2, EYA1, FAM20C, FGD1, FGFR1, FGFR2, FLNA, FLNB, FOXC2, FRAS1, FTO, GDF6, GJA1, GLI2, GLI3, GPC3, GRHL3, HDAC8, HYLS1, IFT140, IFT172, IFT80, IRF6, KAT6A, KCNJ2, KDM6A, KIAA0586, KIF7, KMT2D, MAP3K7, MAPRE2, MASP1, MBTPS2, MED25, MEIS2, MID1, MKS1, MSX1, MYMK, NECTIN1, NEDD4L, NEK1, NIPBL, NOTCH1, OFD1, ORC1, OTX2, PAX3, PEX2, PHF8, PHGDH, PIEZO2, PIGN, PIGV, PLCB4, POLR1C, POLR1D, PORCN, PQBP1, PTCH1, RBM10, ROR2, RPGRIP1L, RPL5, RPS26, SATB2, SCARF2, SEC23A, SEPTIN9, SF3B4, SHH, SIX1, SIX3, SIX5, SKI, SLC26A2, SMAD3, SMAD4, SMC1A, SMC3, SNRPB, SON, SOX9, SPECC1L, STAMBP, TBX1, TBX15, TBX22, TCOF1, TCTN3, TELO2, TFAP2A, TGDS, TGFB3, TGFBR1, TGFBR2, TMCO1, TP63, TRAPPC9, TUBB, TXNL4A, USP9X, WDR35, WNT5A, XYLT1, YAP1, ZEB2, ZIC2, ZIC3, ZSWIM6
Column: Supplementary_material-Suppl.7-s7.docx-0-Gene

Genes (156): ACTG1, ALX3, AMER1, ANKRD11, ASXL1, B3GALT6, B3GLCT, BCOR, BMP2, BPNT2, C2CD3, CC2D2A, CDH1, CDKN1C, CHD7, CHRNG, CHST14, CILK1, COL11A1, COL11A2, COL2A1, COL9A1, COLEC11, CPLANE1, CTCF, CTNND1, DDX3X, DDX59, DHCR7, DHODH, DLL4, DOCK6, DVL1, DVL3, DYNC2H1, DYNC2LI1, EBP, EDN1, EDNRA, EFNB1, EFTUD2, EIF2S3, EIF4A3, EOGT, EPG5, ESCO2, EYA1, FAM20C, FGD1, FGFR1, FGFR2, FLNA, FLNB, FOXC2, FRAS1, FTO, GDF6, GJA1, GLI2, GLI3, GNAI3, GPC3, GRHL3, HDAC8, HYLS1, IFT140, IFT172, IFT80, IRF6, KAT6A, KCNJ2, KDM6A, KIAA0586, KIF7, KIFBP, KMT2D, MAP3K7, MAPRE2, MASP1, MBTPS2, MED25, MEIS2, MID1, MKS1, MSX1, MYMK, NEDD4L, NEK1, NIPBL, NOTCH1, OFD1, ORC1, OTX2, PAX3, PGM1, PHF8, PHGDH, PIEZO2, PIGN, PIGV, PLCB4, POLR1A, POLR1C, POLR1D, PORCN, PTCH1, RBM10, ROR2, RPGRIP1L, RPL5, RPS26, SATB2, SCARF2, SEC23A, SEPTIN9, SF3B4, SHH, SIX1, SIX3, SIX5, SKI, SLC26A2, SMAD3, SMAD4, SMC1A, SMC3, SMS, SNRPB, SON, SOX9, SPECC1L, STAMBP, TBX1, TBX15, TBX22, TCOF1, TCTN3, TELO2, TFAP2A, TGDS, TGFB3, TGFBR1, TGFBR2, TMCO1, TP63, TRAPPC9, TUBB, TXNL4A, USP9X, WDR35, WNT5A, XYLT1, ZEB2, ZIC2, ZIC3, ZSWIM6
Column: Supplementary_material-Suppl.8-s8.docx-0-Gene

Paper: PMC10425715 (part 2 of 2)
